Paper: PMC9269124
Gene lists read by software from the paper's tables and supplementary files (Rummagene). Names were converted to human gene symbols, whatever the organism studied; row order is not kept.

Column: polymers-14-02520.nxml--Formulations; polymers-14-02520.nxml--Formulation
Caption: the oral raft-forming in situ gelling system of the NTB formulations are shown in **Table 9**  Percentage water uptake study results of the oral raft-forming in situ gelling system of NTBAt 30 minF1F2F3F4F5F6F7F8F9
Genes (7): F8, F2, F3, F9, F7, F5, ATP5PF
